Paper: PMC4226851
Source: Rummagene, which extracts columns of genes from supplementary tables. Genes are given as human symbols even where the study used another organism, and not in the table's order.

Column: 12864_2014_6636_MOESM6_ESM.xlsx-Sheet1-Unnamed_0
Caption: designed as previously described [31, 32]. The primer sequences are listed in Additional file **6**  Additional file 6: Quantitative PCR primers for the six CNVR loci examined in the present study. (XLSX 11 KB)
Genes (5): EDN3, PCCA, PRLR, SOCS2, THRSP

Column: 12864_2014_6636_MOESM3_ESM.xlsx-Sheet1-Unnamed_6
Caption: data management system, we retrieved the gene content of the CNVRs. A total of 2**3**  Additional file 3: Information on the genes in the CNVRs identified in the present study. (XLSX 31 KB)
Genes (122): ADAP1, ARHGEF3, ASB15, ATAD2, ATOSA, BUB3, CCSER1, CD1B, CD1C, CD8A, CDKN2A, CDKN2B, CLDN1, CLDN16, CMC1, CRADD, CRB2, CTNNA3, CTSZ, CYTIP, DACH1, DGAT2, DLG5, DPY19L4, EDN3, EN2, ERICH1, ERMN, ETFA, FANCD2, FAP, GALNT5, GALR2, GPSM2, GRID1, GTF2F2, HMX2, HMX3, HOXD10, HOXD11, HOXD12, HOXD13, HOXD3, HOXD4, HOXD8, HOXD9, IGSF21, INSIG1, ITGA9, ITGB2, KCNA10, KLF5, LARS1, LRRC9, MAP6, MEIS2, MOGAT2, MR1, MRPL42, MTAP, MVP, MYO1C, NABP1, NDUFA5, NELFCD, NRN1, NTAQ1, NTM, NUFIP2, OR10A7, OSTM1, PCDHA1, PI4KB, PIBF1, PIP5K1A, PLA2G1B, PLXNA4, PPP1R1C, PRELID3B, PRLR, PSMD4, PTPN3, PTPN9, QTGAL, RASA4, RFT1, RGPD1, RRP9, RTN4R, SCML2, SEC63, SELENOI, SERGEF, SIDT1, SIN3A, SMOC1, SMTNL2, SNUPN, SOCS2, SORL1, SPAG16, SRP68, STXBP3, TBCEL, TCF12, TMEM207, TMEM63B, TMOD4, TNXB, TP63, TRAPPC9, TUBB1, UBASH3B, UROC1, VAV2, WDR35, ZBTB11, ZIC1, ZIC4, ZNF692, ZNF831, ZXDC
